Paper: PMC3276846
Gene lists read by software from the paper's tables and supplementary files (Rummagene). Names were converted to human gene symbols, whatever the organism studied; row order is not kept.

Column: tjp0590-0377.pdf-4-Unnamed_0; tjp0590-0377.nxml--Unnamed_0
Caption: VEGFR2, P = 0.09 without any consistent indication of increased intra-renal endoplasmic reticulum stress (**Table 5**)  Effect of a maternal low protein diet on renal endoplasmic reticulum stress genesATF4ATF6BaxCD68DDIT3HSPA5MCP-1
Genes (6): ATF4 ATF6 CCL2 CD68 DDIT3 HSPA5
